Paper: PMC12605225 (part 6 of 6)
Gene lists read by software from the paper's tables and supplementary files (Rummagene). Names were converted to human gene symbols, whatever the organism studied; row order is not kept.

Column: mmc2.xlsx-Sheet8-Unnamed_2
Genes (536): CASK, AMHR2, STK36, IGF1R, CAMKK2, CAMK4, TNK1, YES1, GRK2, EIF2AK4, ULK4, IRAK1, MARK4, CLK4, BCR, MATK, EPHA3, BRD3, MAST2, PKN1, PAN3, PDGFRB, FAM20C, NEK4, CDK19, STK31, PRKAA2, ULK1, MAPK10, CDK5, TSSK1B, RPS6KB2, CDK11B, BAZ1A, RIOK3, FGFR2, BTK, TRIB1, TYRO3, FASTK, LATS1, FGFR1, STK26, DCLK2, TRPM6, MAP4K2, ULK2, PLK2, RAF1, ACVR1B, LMTK3, MOK, BUB1, MAPK6, MOS, SRMS, CDK2, PRKD1, MAP3K4, PIM3, PDK3, CSNK2A2, TRIM24, PTK2B, RPS6KB1, PRKCZ, CDKL3, SBK2, TNIK, LMTK2, MAPK1, CLK1, PDGFRA, RIOK1, TNK2, CDK3, CDK10, KSR1, PKMYT1, EEF2K, PLK4, PKN3, MYLK3, STK32B, NTRK2, MAP3K11, TAF1L, CHEK1, PRKCQ, CDKL5, BRD4, LIMK2, MAP3K13, CLK3, RET, GRK5, SIK1, MAPKAPK3, ADCK1, HCK, NTRK3, NME7, SRPK1, HIPK3, AURKA, CDK13, MYO3A, FAM20B, ROS1, PIM2, PAK2, CSNK1G3, MAP2K7, EPHA4, LYN, DCLK1, MKNK2, NRBP1, ADCK2, NUAK1, TLK1, TRIM28, ACVR2A, RSKR, CDK14, VRK1, MAP3K5, MAP3K2, LRRK2, STK39, RIPK2, NEK6, MKNK1, CDC42BPB, SGK2, PTK2, MAP3K15, MAP2K3, PXK, STK38L, PRP4K, CDKL1, STRADB, EIF2AK3, AURKB, EPHB6, MAP4K4, CAMKV, FGFR3, BMPR1A, INSR, PRKCG, LIMK1, PHKG2, STK35, MAP4K1, COQ8A, EPHA5, ACVR2B, PAK1, WHR1, PDK1, CDKL2, NME2, AAK1, SGK1, STK11, MARK3, TAOK3, FLT4, RPS6KA5, RPS6KA4, KIT, MAST4, CAMK1D, UHMK1, JAK2, RPS6KA2, PRKD2, KSR2, COQ8B, PDK4, PHKG1, CLK2, HUNK, EPHA1, RIOK2, CAMK1, SRPK2, BUB1B, MAP2K1, CAMK2B, ROR1, STK32A, MET, CDK6, MAP2K2, MTOR, BLVRA, PLK3, PSKH1, BCKDK, PRKCA, TEX14, MAPK14, NEK10, LMTK1, DAPK3, CAMK2A, TRIM33, SYK, NME3, TSSK2, SIK3, MAP3K6, PRKACA, RPS6KA6, STK40, SBK3, ERN1, AXL, PIM1, GSK3B, DYRK2, NEK7, MAP3K14, CSK, TGFBR2, ADCK5, FGR, CDC7, HASPIN, EIF2AK1, WNK2, ULK3, EPHB1, PRKDC, CDK12, NEK11, NEK3, PRKACG, PRKAA1, SMG1, MAPK4, EPHA8, CSF1R, EPHA2, DYRK4, MAPKAPK2, PRKCE, ITK, MAPK15, HIPK1, ALPK2, MELK, NPR1, EPHA6, FES, STK33, ARAF, PRKCD, GUCY2F, SRC, PLK1, CERT1, POMK, PKDCC, EPHB3, STK10, NME8, ERBB3, ABL1, MAST3, PAK5, NME6, MLKL, TEC, TRIM66, TAOK1, TRRAP, TSSK4, CIT, MYLK4, MAP3K8, FJX1, BRSK2, PRKCI, INSRR, CDK20, SIK2, CHEK2, TBK1, HIPK4, DSTYK, RIPK4, STK4, LTK, GUCY2C, RPS6KA3, NME4, ABR, VRK2, PDIK1L, JAK3, EGFR, WNK3, CSNK1G2, MAP3K21, PEAK1, MAPK7, EIF2AK2, MYLK, RIPK1, DDR1, GASK1B, ACVR1C, RYK, SBK1, STK3, PTK7, NEK8, TESK2, DYRK3, NIM1K, PINK1, NEK2, GASK1A, CDC42BPG, AKT3, TYK2, FER, ROR2, PSKH2, MAP3K3, SRPK3, BRAF, DCLK3, MST1R, FYN, ATM, SGK3, MAP3K9, CAMKK1, CDK8, NRK, ZAP70, MAP3K20, NME1, FRK, TTBK1, MAP2K4, FGFR4, STK24, GRK7, DMPK, ROCK1, HIPK2, FLT1, LATS2, IRAK2, LCK, NPR2, PKN2, CILK1, TSSK6, BRD2, ANKK1, RPS6KL1, STKLD1, CSNK2A1, SNRK, LRRK1, BRDT, ABL2, STYK1, MAST1, ALPK3, MAPK11, PIK3R4, CDK7, MAP4K5, CAMK1G, KDR, STK16, NEK1, SCYL3, GRK3, NTRK1, CSNK1D, MAPKAPK5, SCYL1, EPHB4, CDK17, OXSR1, STK17B, CDK18, MINK1, PNCK, ERBB4, GSK3A, DDR2, MYO3B, MAP3K7, FAM20A, GRK4, TEK, DAPK1, CSNK1A1, EPHA10, PRKG1, PAK6, JAK1, TLK2, MAP3K12, PDPK1, CDK15, BMPR1B, NUAK2, MARK2, MAK, SPEG, MAPK3, EPHB2, PRKX, STK32C, CAMK2G, SCYL2, GAK, MAP3K19, TXK, OBSCN, PRKCH, NME5, STRADA, IRAK3, CSNK1E, CDK9, PAK4, CDK4, KALRN, BMP2K, MAPK13, TAF1, BMPR2, MAP4K3, ALPK1, RNASEL, MAP3K1, ACVRL1, TRPM7, STK17A, BLK, AURKC, PRAG1, RPS6KC1, CDK16, IRAK4, CDK11A, MARK1, SLK, PBK, NLK, CDC42BPA, CSNK1G1, TRIO, CHUK, ATR, MAPK9, DYRK1B, PRKACB, BAZ1B, STK25, RPS6KA1, MAPK8, MAP2K5, IKBKB, CSNK1A1L, PRKG2, TTBK2, GRK6, PTK6, TESK1, TGFBR1, PAK3, CDK1, TBCK, WNK1, AKT2, TRIB2, NEK9, AKT1, TP53RK, NME9, BRSK1, PRKD3, ILK, VRK3, ROCK2, GRK1, NRBP2, TTN, EPHA7, TSSK3, MUSK, ACVR1, MASTL, GUCY2D, RIPK3, TIE1, TAOK2, MYLK2, STK38, ALK, TRIB3, PASK, BMX, MAPK12, DAPK2, ERN2, CAMK2D, ERBB2, WNK4, MERTK, MAP3K10, PDK2, FLT3, MAP2K6, CDKL4, DYRK1A, IKBKE, GTF2F1, NEK5, WEE1, TTK, TNNI3K, PRKCB

Column: mmc2.xlsx-Sheet8-Unnamed_6
Genes (1775): ZC3H8, U2AF1L4, PARP4, BRCC3, ITGAX, MLLT10, DYNC2H1, ITGA10, MYCL, TNR, BNC2, MCM10, OR5AR1, DMD, KCNN3, ACTL7A, HECW1, WDR35, BMS1, GRM7, SCIN, CRISPLD1, OR52E8, HKDC1, PRKD3, SRRM2, PCDH19, FYB2, NALF1, PPP4R3A, ESM1, C2, KIF1C, GRWD1, CDH24, KCNA4, SECISBP2L, GJB4, PTCH1, SORCS3, OR5AS1, R3HDM1, TCL1A, ZNF646, IKZF1, CEP170, AMER2, NELL1, BCLAF1, OR5W2, WAC, UQCR10, NECAB2, SLC27A6, PHF6, DAOA, GABRA4, TTLL2, NBEAL1, DPM1, ZNF207, FN1, KDM2B, TGM5, LAS1L, RAB36, AGBL1, ELMOD1, RPL6, GRIK4, TM9SF4, PPIC, COL5A3, KCNU1, ACVR2B, USP36, LRRFIP1, GJB3, DOCK8, OR6A2, TBC1D8B, ABCF1, PTPN14, PTPRT, CPXM2, PDCD2L, MEGF8, MAGI2, MUC6, RERE, SIMC1, FAM47B, ZNF483, ASAP1, ZNF783, P2RY2, SPACA1, LRRC58, RTN4RL1, ZNF721, DNAJC7, PCDHB16, FLG, KIAA1217, PTPN11, CACNA1B, UNC45B, MDH1B, GAS7, TFG, ZBTB7A, SMARCC2, EYA4, MECR, TNC, SHROOM2, CDK11A, ZNF260, CUBN, CNTN5, PI4KA, MT-CO3, CDH4, PKIB, DNMT1, LARS1, FAT2, KDM1A, ADGRG4, KLHDC7A, NAA15, DNAH5, ARHGEF28, POC1A, LTBP1, GALNT2, PARD3, ZNF275, CAPS, TRPM4, ZNF394, PCDHGA9, ZBTB33, EGFL8, KCNH2, MICAL2, G6PC1, TDRD10, GABBR1, ARHGAP18, ADAMTS12, ESCO2, FLRT2, SYNPO2, AIFM1, TPO, TET1, SLC6A9, WDR27, DOCK4, SCARA3, KRT13, EPHA8, TRO, AFF2, CROCC, DYRK4, SLCO6A1, ALDH16A1, PPP1R9A, AK8, SCAF8, NIPSNAP1, ANKRD30A, KLHL18, STXBP5L, TFDP3, PTPRE, SEC63, SH3BP4, ZFP42, AIFM2, NIN, RUNX1T1, BDKRB2, CATSPERT, ADAMTS1, CLCN3, PRUNE2, CCDC60, TLE6, STC2, EPPK1, NLRP11, ARHGEF5, ARL3, SUDS3, PLCH2, SLC38A6, KCNT2, OIT3, MYO18B, PXYLP1, NPM2, MYH15, HADH, VWCE, PPL, NRAS, WRN, HSD17B1, STT3B, HCFC1, OR2T10, PRPF8, VWA3B, ADAMTS9, PRR13, TFAM, GPM6A, DDX20, RPL4, KLHDC3, C3, DLGAP3, PSME4, CHIC2, CBX7, TSKU, HCN1, CAPG, DIAPH2, TMEM268, PIWIL4, CACNA2D4, PDGFRA, SULF1, KCNA5, YJU2B, KMT2C, POLE2, OTOA, ABCG4, CFAP20DC, NBAS, FILIP1, BCO1, TUBGCP6, KLHL2, GCM2, GDF9, SELENBP1, TRA2B, HERC1, ZNF229, RIMS1, PRPF3, ST8SIA4, IGHMBP2, DOK2, FCHSD1, FKTN, PLPP1, CCDC171, TRPC1, SV2A, PCLO, COL19A1, MLIP, RAP1GDS1, KSR2, ACAD10, EHD2, CXCL10, NES, ATP6AP2, SPEN, ZSCAN21, CCDC57, DCTD, DNM2, CSTF2T, FKBP11, ALG6, MICALL1, GALNT7, PLEC, RPS10, ZMAT1, NRCAM, ARID4B, HNRNPK, FZD1, SLC16A14, OR52D1, EPHA3, NMUR2, REC114, WEE2, VIPR1, SYNE1, UQCC1, CEACAM19, PLEKHH1, FRMPD3, PCDH11X, EPHA10, CCL21, POLDIP3, TONSL, INKA2, MTMR3, ATP6V1C1, MTA2, DSCAML1, C22orf42, ZNF324B, MT-ND5, SYTL4, SLC26A2, OR2M2, PTPRD, RNF213, EVA1A, DCAF6, CD320, TMEM151B, PHACTR1, DDX17, LTBP3, CYLC1, SHQ1, VPS13C, KAT6B, CNTNAP4, LAMA1, SLC27A3, MAPKAPK5, PLA2G4D, ALMS1, B4GALNT3, COL9A1, NXF2B, ISLR, TASOR2, GALNTL6, KMT2A, MAPK1, DHTKD1, ITPR1, KCNK9, PARP2, NFKBIZ, CCL16, CUL3, PUS1, JMJD1C, MYF5, CYP4F2, BSN, ABL1, CDON, RREB1, CCDC33, COPS2, LRRC43, CALHM3, TLR4, DCAF8, LZTS1, CHD1, COL7A1, AURKC, EPHA2, LRRC4, MTCL1, RGL1, CCDC136, HJURP, CNOT6L, BTBD16, KPNB1, GATAD2B, GNAI2, PKHD1L1, SLC15A1, MYLK, CSF3R, SSC4D, FBXO11, BECN1, PDE4A, RASSF7, KNL1, COL27A1, ADAMTS19, OR5K3, ANK3, ZFHX3, TSHZ3, CILP2, KAT2B, SEMA7A, KRTAP4-2, DDHD1, PGM3, BABAM1, ZNF518B, CUL1, ADGRV1, TCERG1L, OR5P2, CBFB, OR10W1, BMP5, SRRM1, TJP1, ANKRD55, ZMYND10, UBE2R2, MAPK9, DMRT3, EGFR, PEAR1, NOD2, MT-ND1, TGM6, B4GALNT1, TBX18, TMEM108, MT-ND4, USP9X, PICALM, LIMA1, CAPN6, ADAMTS17, MEFV, GRIK3, GNRHR, BIRC6, ENPEP, IFNGR2, RALGAPA2, EHHADH, PCDH15, RAB25, DCLK1, TCF4, LEO1, DNAI1, BUB1, CD70, NPAS4, NMNAT2, FAT3, AKAP13, LAMA5, CIART, NEFH, RIN2, USP11, ANKRD12, CFAP46, RAB15, ATP1B4, SIGLEC1, SERPINB4, GRID1, MPND, POLR3B, DOCK9, DAB2, TRAPPC10, ERICH6, RIPOR1, ASB11, PTPRN, ADSS2, MKX, AP3S2, TKTL1, TSKS, KIF27, SCEL, DYNLT2, LRRC2, RBM44, ANO2, PRICKLE2, NYX, PRRC1, BBS12, TCAF1, ATG4C, CSRNP2, ACSS3, HS3ST1, FAM171A1, ANKRD18A, C6orf118, SLC25A11, KRAS, ZNF486, STK33, MYO1F, GREM2, CPNE3, FAM193A, IDH2, CLEC18B, NCOA3, ABCA4, KANK1, SLC35E2B, TAS2R38, C5, FASTKD3, CIMIP2A, HTR5A, DDX11, DNAH9, SNRNP200, RPL32, NSD1, NEK1, PTPN2, OR4C6, OBSCN, LAMC1, TBC1D32, EZR, SALL1, IQCN, NOMO2, OBP2B, CDH16, AURKB, CLDN18, FAT1, UBP1, CAGE1, OR4Q3, COL16A1, EPHA7, TAFA4, ELOA2, CATSPER4, SON, DLC1, GATA2, KDM6A, LONRF1, NAGPA, ZNF689, PRSS35, ADGRA2, CADM3, SHC1, PAX3, MST1, LNX1, FFAR1, MYBPH, NAPA, OR8H2, WDR64, SYNE4, EXOC3L2, SMOC2, STEAP1, ZNRD2, LRRTM2, ATP6V1G3, KHDRBS3, TTLL5, PRDM9, IGSF9B, MAP7D2, PRODH2, SYTL5, BCOR, PRKD1, SLC9D1, CSMD1, GDF5, PEX13, PLG, USP48, ZYG11A, CBL, TNRC18, COL22A1, ITGAV, RUNX1, ZNF875, GNA15, BICRAL, ELMOD3, MYOM3, INS-IGF2, KDR, ATRNL1, OR51A7, MKLN1, SLC45A2, LRP1B, PCDHGA3, NUBP2, AGXT2, PGBD1, VCAN, MEX3B, PRSS27, ACTBL2, GCLM, DIO2, ATP2B3, PDC, BMPER, C7, SLC2A9, KCNK13, CREB3L4, DIPK1A, HSD3B1, SPRR4, U2AF2, SOHLH1, TP53, SYT15, RAD21, TMEM132C, MYCBP2, ZNF677, PSG3, ZNF648, ZNF585B, NAE1, MTUS2, PTPRN2, KIT, ATG14, PDS5B, RIPPLY1, NRK, CD109, DAXX, TCEANC, TACC2, PKNOX1, PSG9, DLX3, HDGF, PXDNL, CADPS, SLC37A2, MT-ND2, PLRG1, PPP1R2, POU5F1, ENTPD1, POLR2A, APOB, CAMTA1, NID2, GPBP1, SYNGAP1, SLC26A3, HK1, CAND1, CFAP77, USP22, NCCRP1, ADAM11, ACTA2, STRIP2, CCBE1, MROH2B, ARC, OPN5, KCNE3, WT1, TENM1, TUBA1A, AKR1C8, AK9, OR2AJ1, SH2B3, CDC73, FAM90A1, SLC51A, KRTAP26-1, TNK1, TLCD3B, SREBF2, SPDEF, DDR2, ARMC3, TRAM1L1, PRP4K, PYGO2, CFLAR, WNK3, ZFHX2, U2AF1, PARP6, TSGA10IP, AHCYL1, MSH6, RBBP4, CTTNBP2NL, DNAH3, SI, LAMA3, SUPT20H, HOOK3, TRNT1, GLIS3, BTBD8, IL1R1, MPDZ, KLK7, ELF1, CCNG2, ETV6, DOCK10, INTS13, FLT1, TPH1, ZNF502, ZNF133, CENPF, XKR4, GNB1, USP44, RBM46, MED12, TOP3B, PDK4, KCNH8, OR1C1, FLNC, MYH11, SIDT2, SYPL2, IMPG2, CDK11B, GABRG3, ZBED4, SLC7A7, EIF4B, ACTR3B, FOXP1, AFDN, CFAP54, DNMT3B, PCSK5, KDM3B, SLCO3A1, CLCN6, ABCG8, DDX53, COL2A1, KCNA1, HYDIN, ACOXL, SEMA3A, TRIM45, RARA, ATP13A5, ETFRF1, SYNJ1, ARAP2, CACNG2, SLC43A1, MTUS1, NCKAP5, MXRA5, TACR3, PCDHGA5, PTPRJ, CALR, DNMT3A, DAGLA, DNAJA3, GPR88, LRRC47, PSG7, SCARA5, CAPRIN2, DCSTAMP, ELL, FLT3, KRT37, SLAMF7, FGL2, TMTC4, GUCA2A, CYBRD1, DUOXA2, SCAND3, LHCGR, TRPM3, NME9, PADI2, MORC3, CARD18, STK39, UTS2, BPIFB2, MSR1, CECR2, NAV1, MEPE, NEB, ADCY10, CSRNP1, SRSF6, STIM1, GYG2, SORBS2, IKZF3, SUPT5H, BCAR3, C4BPB, MDM2, MEGF10, IFT56, BAAT, JAM2, ASXL3, THRAP3, KLF15, ZFC3H1, CCDC24, PLIN1, GSTM3, MNDA, ZNF420, MCHR2, FPR1, EED, CAMSAP1, VARS1, CCL20, CCDC32, BCHE, OR7D4, MT-CO2, COMMD5, AP1S3, OXA1L, C1orf105, DST, GCAT, SMARCA2, CSPG4, TRPC4AP, NEURL4, CACNA1S, SEPTIN14, GABRR1, NAV2, KRT27, NOS1, RFX3, KRT79, MIER3, GRIK2, PA2G4, CEBPA, GDPD4, OGDHL, HDAC2, MASP1, HLA-B, LRRC40, B3GALT5, SERPINA9, DCAF1, ST8SIA2, LRP4, KCNQ2, CASZ1, ELF5, ALPK3, PRAMEF2, EFCAB6, TSPAN2, SETBP1, MFN1, AFF4, GPATCH8, TUFT1, OR11H12, SYNGR4, CNTLN, CYRIB, CAD, HSPG2, ATP9B, GPR78, PRAMEF11, TCHHL1, CLIP2, EPB41L3, RCC2, PDGFRB, AKAP12, DNAH11, DCDC1, SUZ12, SLC18A1, MAL, ZNF687, RNASE9, PCDHGA10, NRAP, DCT, ZNF99, ADGRG7, CEP164, SNCAIP, NCOA7, SOX5, AP1G2, DOCK1, DOCK6, NUP93, DRD2, THOC5, VPS26B, KALRN, EDIL3, CACNG1, RFX4, SPG11, GRK2, HSPB7, PARP14, KIDINS220, FANCI, SLC12A3, UGCG, BUB3, HDAC3, GPRC5B, ROBO2, WAPL, DPP3, TCEAL6, ARID2, PTPRG, CDH23, CA7, IL17RD, LIMS2, NPM1, PDE6A, PAPPA2, FMN2, ARHGEF19, NAPSA, ZC3H18, RAB5IF, CHRNB2, CACNA1A, BPTF, ALDH1A3, UBN2, TJAP1, THRB, IFI44, ADGRA1, SLC38A12, IGSF21, RELN, ATP10B, EXOC2, SH3TC2, USP25, NCAPG, H2AX, RFC3, CAMKK1, ATP2C1, NANOS2, ZNF462, GRM3, PC, VTI1B, USP34, GXYLT1, ETF1, PLEKHG2, TMEM18, AP1M1, ANKRD13A, MEA1, SAP130, CYP2F1, LRP5, LGTN, TMEM205, OSBP2, LRRC37B, ATP2A2, SLC12A1, MYH14, DPP6, RGS8, MAGI1, HMCN1, MAEL, CAMK1G, NOTCH1, TP73, CADM2, CHD4, MUC5B, VPS13B, ATP2B2, ZPBP, HSPA4, SACS, CAMKMT, DEUP1, STAG2, SERPINB12, MGAM, PHIP, CEP290, DDX1, ELF4, GOLM2, HERC2, IPO7, PLXND1, PCDHA13, WNK4, NEMF, KLHL5, ASXL1, CASP10, TRIM48, XIRP1, CALD1, MGAT4C, JAK3, CFAP68, GTF3A, SLC18A2, EHD1, CACNA1G, DUOX1, PHLPP1, PLXNB1, LUZP2, SLC30A6, PABPC3, BRMS1, CAMKV, MYLK2, ANKRD24, GABRB1, TNNC2, RPL9, PCDH1, RYR1, CYP4F8, GABRG2, BOD1L1, KCNT1, MAX, IL32, SMC3, LRRC15, MPL, TTBK1, CLCN1, PCDHA4, NCOR2, ACSM2A, ATP11B, CCDC186, CXorf58, PLXNA4, GZMB, SLC17A7, MECOM, RDH11, EGFLAM, SCTR, UBR4, ASTE1, ZNF276, SYT1, DOT1L, FKBP8, NBR1, NUMA1, ATOSA, SPTBN5, PDCL3, UGT1A10, N4BP1, MBTPS1, KCNQ3, CBX5, ADPGK, COL25A1, RFC1, NCR1, NR2E1, ACAT1, LTA4H, PCDHB11, ARMH3, FLT3LG, MAT1A, OR2M3, EPHB1, DESI1, ZNF75D, GOSR1, NDUFA13, TEK, SLCO5A1, STK36, WIPF1, LRIG3, DDX41, GNPTAB, SEMA4A, MYO3A, ZNF681, SLC4A3, CDK13, RBKS, TBC1D16, EP400, ITPR3, MTOR, DLD, MSRB1, OR5M1, ARHGEF1, TROAP, LIAT1, NRXN3, TBC1D2, CFHR2, SLFNL1, LRIT1, DYNC1H1, OR6B2, ETV3, TPRG1, ZNF236, KDM8, ZFHX4, VASH1, PCDHB12, SCML2, ARFGEF2, ANG, NRF1, KLHL29, ZNF311, FAT4, ZBTB7B, GLI1, USB1, TYRO3, ZNF197, MUC17, NTSR2, TUBA3C, RHBDF2, PLAUR, MYC, BRS3, NWD2, PPP1R3A, ATG16L1, RAB11FIP1, ARHGAP5, MST1R, TBC1D21, PCDHB3, METTL3, CNOT6, POU6F1, CKAP4, NOTCH2, ZNF473, SF3B1, ARHGAP40, CLPX, WLS, HPS5, IMMP2L, HCN4, ADGRB1, ZNF460, SFXN2, PRELP, IDH1, HLA-DRB1, TMCO5A, DAAM2, PRX, STX3, TANC2, SCN3A, DAZAP2, ABCB11, RNF25, RPS6KA6, R3HCC1L, DCHS2, ZNF213, SULT1B1, CFAP300, EWSR1, ZFP69, MAP2, WDR18, KRTAP10-8, TRIP4, VARS2, RASSF9, SBF2, SCARB1, KCNH5, RYR3, EZH2, TPTE2, ZNF34, FREM2, SYT17, DCPH1, SLPI, SLTM, PRSS3, AKR7A2, PLA2G4C, POU6F2, PZP, NHLRC2, PRKCG, PKD2L1, MTMR8, ADRA1A, SEMA6D, DCTN1, CRISPLD2, CREBBP, ALG13, BAIAP2L1, SETD2, SRPX, CLDN11, FBN2, ACAN, SPDYA, POM121C, GAPVD1, ZC3HC1, DUSP1, COX10, ELANE, KATNAL2, MAU2, XIRP2, SCUBE2, DHX32, MYOC, NKRF, GRIP2, MPI, TSPYL5, FEZF2, FNDC1, RPN1, TCEAL1, TMEM47, RSAD2, BOC, CUL9, KANSL1, RPL27A, GANC, PLCE1, FRAS1, WSCD2, SBSPON, EPGN, TMPRSS13, HNRNPUL1, KCNJ6, AGBL2, RNF111, DHX34, PCDHB1, ATP11C, ABCC3, GPR101, HCLS1, DOCK2, STRC, SAGE1, CC2D2A, TRIO, BCAN, KRT77, KIF2B, FRMD8, BMP6, FLRT1, IKZF4, CCL11, BRINP3, CHST6, SLC25A52, NUP98, MED14, SLITRK1, CGN, MAP6, AMOT, ELN, SOS1, BRWD3, RP1, STRN, AQP5, ZNF254, LRBA, STEAP2, SPTLC2, HEATR4, MT-ATP6, MYH6, CMYA5, DUSP26, TTC3, SMC5, KRT2, PROSER3, FIG4, GSTK1, GPR183, GALNT18, TMEM200A, POSTN, BLZF1, FAIM2, JAK2, PMPCB, KRT19, TBC1D8, SH3D19, BAGE4, ELAVL4, CD1B, GSTCD, USP24, PLXNA3, PCDHGA2, FBN1, SPAM1, B4GALT3, OVGP1, YEATS2, ASXL2, CIC, MYH4, PNPLA7, ARHGAP35, BLTP1, PRR23E, MT-CYB, VCAM1, CTCF, NRXN1, GPRC6A, CFAP61, KRT20, KLRK1, MRE11, EXD1, GJA4, GRM8, SLC6A20, MEGF11, MBOAT1, NOX3, CAMK4, SLC25A35, BCL11A, SLC7A13, ZNF485, LCE1B, CENPB, EFCAB12, PCDHA8, FBN3, DDX23, CACNA1E, ZFP37, ADNP, ANKRD33, KSR1, CALB2, MLLT3, BICD1, CDHR2, MDFI, GDPD5, GART, WSB1, SACK1A, MYBL2, WEE1, BRPF1, NXF3, GRIP1, FGD6, ARF1, LRFN3, CENPN, MAPKBP1, ARHGEF6, AKAP5, CYP26A1, HIVEP1, DROSHA, USP6, C9orf78, PCDHB6, FCGBP, SCN1A, POLR2E, ILRUN, APBA2, KCNA3, SLC17A3, DAG1, SUMO2, PLEKHG5, TBC1D4, RNF157, SPEG, LDLRAD3, RBMX, OR51L1, ADAMTS16, PTAR1, TBX15, RAP1B, TMEM52B, TAS1R1, OR13H1, PLCZ1, SPHKAP, NF1, BCR, TBC1D10A, GDF10, ADCY3, ATF7IP, LAMA2, MMP25, MYBPHL, RUFY1, GCN1, MAGEL2, SLC24A3, ARSF, OPRM1, ENC1, SERPINA12, ECM2, FANCC, FANCM, C1RL, PLA2G2D, PKD1L2, WSCD1, COL11A2, LMOD1, HELZ, ABTB1, TRPM8, CRTC2, TMEM255B, SKOR1, SMC1A, RAPGEF2, SUSD5, SLC24A4, DSG2, RCAN2, RBM41, ALOX5, E2F8, DNAH10, RET, DAGLB, RAB23, SUGCT, ASPNAT, SULT1C2, CELSR3, DTX4, DDX60, CORIN, HSPA13, RPS3A, ARID1A, FBXL18, CHIT1, CACNA2D3, OR4B1, TEKT4, MDM4, OLR1, ILDR1, CYBB, UBLCP1, FAM47A, H3-4, MAGI3, PCDHB9, ADGRF4, SMCHD1, FNIP2, PCDHA1, CTNNA2, TTN, SCUBE3, LRWD1, MGA, ADAMTSL1, ADGRA3, NVL, NONO, LRIF1, UBR3, DBX2, ARB2A, GBP4, ORAI1, MUC16, KRTAP10-7, CLVS2, RIT1, ZNF638, NLRC4, ANKRD26, SPMAP2, NTRK3, KLHL12, NIPBL, PML, DSCAM, FBXL7, USP10, ATXN7L1, SRSF2, KIAA1549L, PIK3CB, VPS72, CELSR1, PKD1L3, C9orf43, BMP10, PTPN5, ZNF616, KRT74, CYP4F12, MED24, TUSC3, ITIH2, EGLN2, TOX3, ZDHHC11, MAP1B, CCDC150, XIAP, TENM2, GPX2, RIN1, CYP4A22, PRKAA2, CSMD3, ZNF43, SETMAR, TCEAL3, STK32A, BBS7, SAXO2, RTL9, VRK3, MGLL, PPP2R2B, SLC1A1, SCRIB, LILRB2, GIGYF2, CDC42, TET2, CNTN6, HAO1, PPWD1, C2CD2L, PLOD1, ASB15, RAB17, TMEM169, OR2Y1, EPAS1, TTC39A, OR8B12, SLC13A1, SNED1, KRT75, UNC5B, NPC1, CNTNAP5, KPRP, MYO5B, OLFML3, PLPPR4, MYO16, GUCY2D, LRRN2, ANK2, CD74, OR51S1, NALCN, FOXP4, OR3A2, IL36R, FRYL, SELPLG, GRB10, SSTR4, RMDN1, MT-CO1, SHANK1, PKHD1, ASTL, DIS3, ARHGEF10L, PSD3, NAALADL2, PCDHGC4, DOCK5, UPF1, SEL1L2, LRCH3, FRZB, DOP1B, KLHL4, NPNT, ZSCAN5A, FBXO30, RSRC2, TM6SF1, NR6A1, SDK2, SLC39A5, ARHGEF2, CNGA3, SPATA21, ARHGEF11, CR1, SENP7, MINPP1, TMEM198, GLRA1, RIBC2, BACH1, SMAD9, HYAL4, PPP2R1B, SDR42E1, TGFBI, CHST11, MTCL3, QRICH2, GREB1, KANSL1L, BTD, ACE, ZNF827, OR4C15, COL12A1, HIVEP2, ADCY5, ANO3, GPR6, TRIM24, ABCC11, SDK1, H3C4, RBMS1, PDXDC1, TMTC2, EDC4, POLA2, ASB4, TMPRSS15, MYEOV, LARP4B, PRDM16, KAT6A, GAS6, GBP1, SPTB, VLDLR, RBFOX2, WNK1, IGSF5, SMURF2, CACNG4, OR8A1, BCORL1, PIP4P2, GALNT17, GEMIN4, C10orf120, VPS13D, WDR87, CEBPE, MGAT5B, GUCY2C, RUBCNL, PRF1, OR1J2, OR2AG1, NLRP8, SPESP1, ITGB5, DYSF, LPA, CSH2, FSD2, RP1L1, RPS11, ZNF548, ASIC1, MED21, NUGGC, MYB, MYF6, CNOT3, PCDHA6, CUEDC1, MFSD6, MEX3C, ABCA10, ZNF37A, ITGA8, CTSG, CLDN14, RIF1, SMG1, CRB1, EPB41L5, CTNNA3, KRTAP24-1, ADAM19
